Source: Rummagene, which extracts columns of genes from supplementary tables. Genes are given as human symbols even where the study used another organism, and not in the table's order.

Genes (10): CDKN2A, DLAT, DLD, FDX1, GLS, LIAS, LIPT1, MTF1, PDHA1, PDHB
Column: Table_1.xlsx-S2-Table_S2_Summary_of_10_recognized_cuprotosis-related_genes; Table_1.xlsx-S4-Table_S4_The_prognostic_values_of_10_CRGs_in_patients_with_melanoma; Table_1.xlsx-S6-Table_S6_Pearson_correlation_analysis_of_the_10_cuprotosis-related_genes; Table_1.xlsx-S6-Unnamed_1
Caption: not have an OS; hence, 781 SKCM patients were included in the ensuing analyses. **Table S1**  Click here for additional data file

Genes (11): CDKN2A, DLAT, DLD, FDX1, GAPDH, GLS, LIAS, LIPT1, MTF1, PDHA1, PDHB
Column: Table_1.xlsx-S3-Table_S3_The_primer_sequences_for_qRT-PCR
Caption: not have an OS; hence, 781 SKCM patients were included in the ensuing analyses. **Table S1**  Click here for additional data file

Genes (228): AQP8, AQR, ARHGAP33, ARHGAP35, ARPC5, ARPC5L, ARRDC2, ASCL1, ASCL2, ASIC4, ASIC5, ASIP, ASL, ASMT, ATRAID, BLTP2, C1orf122, C5AR1, C5AR2, CAMK1, CAMK1D, CAMK1G, CD200, CD200R1, CD276, CD9, CDC20, CDC20B, CDC23, CDC25A, CDC25B, CDC25C, CIDEC, CIITA, CILP, CIROZ, CRISPLD1, CTF1, DLL3, EWSR1, FAM114A1, FAM114A2, FAXDC2, FBF1, FGF12, FOXG1, FSAF1, GABRG2, GABRG3, GPR137, GPR137B, GPR137C, GPS1, GSPT1, HELB, HENMT1, HEPACAM2, HEPH, HERC1, HERC2, HERC4, HERPUD2, HMBS, HMCES, HMCN1, HNRNPR, HNRNPU, ID1, IFNA14, IFNA16, IFNA17, IFNA2, IFNA21, IFNA4, IFNA5, IFNA7, IGDCC3, IL36RN, IL5RA, IMPA1, IMPA2, ITGAD, ITGAL, KANK3, KATNA1, KCNAB3, KIAA0040, KLF9, KLHDC2, KRT72, KRT73, KRT74, LGR4, LRRCC1, MCCC1, METTL17, MINPP1, MNAT1, MTCH1, NOXO1, NUTM1, OASL, OAT, OAZ1, OAZ2, ONECUT2, ONECUT3, OOEP, OOSP2, OPA1, PBDC1, PBX4, PBXIP1, PCBD1, PCBD2, PCDHGA9, PCNA, PCNP, PCNT, PCOLCE, PDYN, PDZD11, PDZD2, PHF7, PHF8, PPIP5K1, PTGER1, PTGER2, RHOT2, RHOU, RNF145, RNF146, RNF148, RNF149, RPRD1A, RPRD1B, RPS21, RPS23, RPS24, RPS25, RTBDN, RTCA, RTP1, RTP3, RTP4, SARDH, SARM1, SARNP, SARS2, SART1, SART3, SASH1, SASH3, SASS6, SAT1, SAT2, SATB1, SATB2, SAV1, SAYSD1, SBF1, SBF2, SBK1, SCYL1, SDSL, SEL1L3, SELE, SELENBP1, SELL, SELP, SEMA4D, SEMA4F, SEMA4G, SERP1, SERPINA3, SERPINB1, SERPINB10, SHMT1, SLC25A6, SLC39A12, SLC39A13, SLC39A14, SLC39A2, SLC39A3, SLC39A4, SLC39A5, SLC44A2, SMARCA2, SUPT6H, SUPT7L, SUPV3L1, SURF6, SUSD1, SUSD2, SUSD3, SUSD4, SUSD5, SUV39H1, SUV39H2, SVEP1, SVOP, SVOPL, SWAP70, SWI5, SWSAP1, TCF7L1, TCF7L2, TMEM61, TMEM70, TPD52L3, TREML1, TREML2, TREML4, TRERF1, UBC, UBE2A, UBE2B, UBE2C, UBE2D1, UBE2D2, UBE2D4, VIM, VPS51, VPS52, ZBED3, ZNF234, ZNF235, ZNF780A
Column: Table_1.xlsx-S10-Table_S10_Prognostic_analysis_of_227_subtype-related_genes_using_a_univariate_Cox_regression_model
Caption: not have an OS; hence, 781 SKCM patients were included in the ensuing analyses. **Table S1**  Click here for additional data file

Paper: PMC9941880
